Paper: PMC9135381
Source: Rummagene, which extracts columns of genes from supplementary tables. Genes are given as human symbols even where the study used another organism, and not in the table's order.

Column: v1.xml-Table_1-Spot_name
Genes (61): MCM2, EP400, RUVBL1, SMARCA4, CNOT1, ATF1, HINT1, UBTF, XRCC1, TP53, YAP1, BTF3, DOT1L, ZFR, MED24, BRD1, SOX17, API5, TAF4, PBX1, MTA1, MCM7, SUB1, STAT3, PHF8, DBF4, REST, ZNF148, BRD4, GATAD2A, GTF2I, CNOT3, TRIM28, MED17, CHD4, HDAC1, RAD50, SNW1, MTA2, CTNNB1, BIN1, MAFF, STAT1, NUCLEOLIN, PBXIP1, ZNF598, CCAR2, TCEAL4, DDX18, BCLAF1, RUVBL2, GATAD2B, RBBP4, CNOT2, WBP11, CTNNA1, RCC2, PAX8, CCAR1, ACIN1, DDX24
